Paper: PMC4083410
Source: Rummagene, which extracts columns of genes from supplementary tables. Genes are given as human symbols even where the study used another organism, and not in the table's order.

Column: 1471-2164-15-S4-S5.nxml--Target
Caption: rate of 70%. There is a relatively long list of 'false positive' targets (Table **5**)  Top 'false positive' drug targets for acute lymphoblastic leukemiaMAPK3PIK3R1RAF1EGFRFGFR2KDRFLT1FGFR1IL2RGERBB2FGFR3AKT1INSRIL2RASDC2MAPK1CD247RETVEGFAPTPN1IL3RAHDAC1CCND1FASNCD4
Genes (25): EGFR, FASN, IL2RA, ERBB2, SDC2, CD4, IL2RG, FGFR2, PIK3R1, RAF1, HDAC1, CCND1, IL3RA, PTPN1, FGFR1, MAPK3, KDR, FGFR3, VEGFA, RET, FLT1, AKT1, CD247, MAPK1, INSR
